Paper: PMC8381747
Gene lists read by software from the paper's tables and supplementary files (Rummagene). Names were converted to human gene symbols, whatever the organism studied; row order is not kept.

Column: Table_2.xlsx-Clusters-Unnamed_0
Caption: of the RH-Seq network demonstrated that it consists of ~ 10–15 cliques (Figure 5, **Supplementary Table 2**)  Click here for additional data file
Genes (218): NR2F2, MYO5C, TF, KCNK9, OR2T2, TRIQK, PCDH7, SLC9A3, C12orf71, KCNJ3, ETAA1, SPIDR, BTN3A1, HNRNPCL2, TMEM170B, CNTNAP2, FAM216B, GRIA4, LYPLAL1, HDAC4, RAD21L1, NEBL, OPCML, CCDC171, BIVM, CNTN1, SAMD5, SMKR1, HMGN3, NDUFA10, OXSM, RPL30, SPON1, TNNT3, TUBGCP2, AKR1A1, RSPO2, MATN1, ZNF280D, SLC12A1, SLC27A3, LRP1B, LCA5, ANKRD10, DACH1, TFEC, CYP4A11, NUF2, ANXA2, GADD45G, TYRP1, TFAP2D, DAPK1, GFRA1, KCNIP1, PYDC2, PCSK6, LBHD2, SLC10A2, NRG3, DIPK2A, POT1, FMO3, CDK5RAP2, VGLL4, LSS, HEPHL1, FOXB2, POU5F2, METTL21A, CDYL2, CLOCK, MAGEB16, IARS1, TM2D1, TENM2, SLC25A5, BTG1, KCNV1, TMPPE, TMLHE, KCTD1, PRKCE, GOLGA6L6, SHQ1, DTNA, POU3F3, SHOC2, NR3C1, ANKRD7, PDCL3, GJA1, CASP4, SRPK2, CENPE, OAS3, FOLH1, MTERF1, RIMS2, ADAMTS16, SLC26A5, XPNPEP1, USP24, PRKD1, EIF5, LRP6, XAGE1B, LRRC8D, H3-7, MIGA2, ESYT2, SOCS6, NRXN3, ADAMTS5, KCNN3, ZSCAN18, MMP3, PSAP, GALC, IMMP2L, ADTRP, KCNT2, GAB2, QKI, GAS6, CDH10, DENND6B, TAFA1, ZEB2, FLRT2, FAM135B, ERMP1, SHCBP1, MDGA2, TENM3, CPT1A, GNAI1, H2BC13, ZNF777, AFF3, RRP1B, FBLN5, MRPL39, DEFB4A, TMX3, IGFBP7, TSLIG3A, FAT4, SAXO1, ETV1, SRGAP2C, CNTN5, SPOCD1, PRDM9, SLC38A4, SRSF6, PNLIPRP1, MAP3K4, LRRTM1, FBLL1, UQCRB, IQCH, UQCRHL, ROBO2, GRXCR1, SFSWAP, CHIC1, SNTG2, GDF6, CETN1, ANP32E, TAF4B, LRFN5, KRABD3, TAMM41, CTNNA3, ZIC5, SLC26A8, TPK1, TAS2R16, RAD51B, LOC102723475, NTRK2, ZNF644, ANKLE2, AGA, RORB, SOX11, SMPDL3B, PID1, OPRK1, RPS6KC1, CCDC85A, RCOR1, PLXNA4, DTWD2, CDH7, SNX7, PTPRD, TMEM132C, MROH9, SPDYE5, GPC5, TAF15, MPPED2, MRPS9, CDIN1, PMFBP1, VEGFA, RCSD1, SYNE2, TMPRSS15, NEDD4, REEP3, TPM1, IBTK, RUNX1, RGS6

Column: Table_1.xlsx-RH_Ix_seq_cliques-x_gene_id
Caption: network, with a mean degree of 21.0 ± 1.4 (Figures 3A,B, Supplementary Figure 5, **Supplementary Table 1**)  Click here for additional data file
Genes (184): GDF6, ETAA1, TMX3, GAB2, RCSD1, TNNT3, GALC, GOLGA6L6, SOCS6, NEDD4, PNLIPRP1, SLC27A3, IGFBP7, PDCL3, SLC9A3, CNTN1, PCSK6, RIMS2, RAD21L1, ANKRD10, FLRT2, ZEB2, TYRP1, SHCBP1, CETN1, CDK5RAP2, KCNT2, TMEM170B, ANKLE2, FAM135B, POT1, TMLHE, UQCRB, RUNX1, LRP1B, OAS3, PTPRD, CCDC85A, KCNJ3, GNAI1, OPCML, ERMP1, ADAMTS5, DTWD2, MARCHF11, NUF2, PRKD1, SFSWAP, CENPE, AKR1A1, GAS6, ZSCAN18, USP24, RSPO2, CDH7, SPDYE5, MAP3K4, KCTD1, SLC10A2, ROBO2, SPON1, IBTK, SHQ1, BIVM, OPRK1, TENM3, HDAC4, TMPRSS15, RPL30, TAF4B, DIPK2A, PYDC2, MDGA2, BTG1, SMPDL3B, GPC5, SYNE2, ZNF777, IQCH, SRPK2, CNTN5, C12orf71, RCOR1, CNTNAP2, RPS6KC1, PMFBP1, VGLL4, CDYL2, LRFN5, NR2F2, SAXO1, TMEM132C, PRKCE, DTNA, KCNIP1, TAF15, XPNPEP1, IMMP2L, METTL21A, LOC102723475, SLC26A8, PID1, TUBGCP2, SLC12A1, VEGFA, MROH9, TMPPE, HEPHL1, SHOC2, IARS1, RORB, CCDC171, NEBL, POU3F3, TRIQK, KCNV1, CDH10, PLXNA4, ANKRD7, NR3C1, AGA, TAS2R16, SLC38A4, MRPL39, FAM216B, SAMD5, TPK1, NRXN3, DAPK1, TFEC, KRABD3, GRIA4, FAT4, ESYT2, CPT1A, OAS1, PRDM9, EIF5, FOXB2, FMO3, QKI, LBHD2, NRG3, GADD45G, CDIN1, H2BC13, GRXCR1, TPM1, MYO5C, PCDH7, CHIC1, GFRA1, MIGA2, RGS6, RAD51B, TM2D1, ZNF280D, SOX11, MPPED2, ANXA2, FBLL1, TAMM41, TF, CTNNA3, RRP1B, AFF3, LSS, MAGEB16, XAGE1B, LYPLAL1, GJA1, ETV1, REEP3, MTERF1, DEFB4A, SNTG2, SRSF6, SLC25A5, SLC26A5, FOLH1, ADTRP, ZIC5, NDUFA10, KCNK9

Column: Table_1.xlsx-RH_Ix_seq_cliques-y_gene_id
Caption: network, with a mean degree of 21.0 ± 1.4 (Figures 3A,B, Supplementary Figure 5, **Supplementary Table 1**)  Click here for additional data file
Genes (187): TENM2, SHOC2, TMX3, SLC10A2, FLRT2, KCNJ3, RAD51B, GPC5, CNTN5, CPT1A, LRFN5, ANKRD10, RSPO2, LBHD2, FOXB2, HNRNPCL2, ETAA1, ERMP1, PTPRD, SPDYE5, PRKD1, DTWD2, SAMD5, KRABD3, PRDM9, MTERF1, NRG3, QKI, TAFA1, CCDC85A, NTRK2, MATN1, LRP1B, FBLL1, POT1, H2BC13, SFSWAP, PSAP, CDK5RAP2, IARS1, ADTRP, CNTN1, GNAI1, SLC38A4, CNTNAP2, ANKRD7, LCA5, PLXNA4, GOLGA6L6, OPCML, OR2T2, DACH1, KCNV1, SLC26A5, TNNT3, RCOR1, SMPDL3B, KCNK9, CENPE, GAS6, TAF15, SLC12A1, CASP4, RPL30, GJA1, XPNPEP1, NUF2, SRPK2, CCDC171, NEBL, GDF6, DIPK2A, CYP4A11, MIGA2, TRIQK, SNTG2, SLC9A3, LSS, ESYT2, CETN1, TPK1, POU5F2, OPRK1, ROBO2, SHQ1, GAB2, MDGA2, TAF4B, NDUFA10, TFAP2D, TUBGCP2, RIMS2, KCTD1, CLOCK, TM2D1, AGA, LRP6, NRXN3, METTL21A, ZNF777, UQCRHL, DENND6B, RGS6, KCNIP1, MYO5C, AFF3, SNX7, HEPHL1, SAXO1, NR3C1, SPIDR, TMEM170B, MROH9, EIF5, H3-7, REEP3, PYDC2, USP24, SPON1, LRRC8D, LRRTM1, POU3F3, KCNT2, IMMP2L, LYPLAL1, ETV1, TMEM132C, ZEB2, SLC27A3, ZIC5, BTN3A1, TAS2R16, C12orf71, FBLN5, TSLIG3A, BTG1, TYRP1, PCDH7, KCNN3, FMO3, CDYL2, TFEC, PCSK6, SRGAP2C, MAGEB16, PRKCE, MPPED2, OXSM, HDAC4, VGLL4, AKR1A1, BIVM, DEFB4A, ADAMTS16, RAD21L1, CDH10, TMPPE, ZNF644, TAMM41, SYNE2, FAM135B, ANKLE2, CTNNA3, SLC26A8, ANP32E, SOCS6, GADD45G, RORB, PMFBP1, TENM3, SMKR1, ANXA2, MARCHF11, GRXCR1, PID1, PNLIPRP1, PDCL3, MRPS9, SOX11, UQCRB, HMGN3, FAT4, MMP3, RPS6KC1, TPM1, SPOCD1, RCSD1

Column: Table_1.xlsx-RH_Ix_seq_cliques-x_geneSymbol
Caption: network, with a mean degree of 21.0 ± 1.4 (Figures 3A,B, Supplementary Figure 5, **Supplementary Table 1**)  Click here for additional data file
Genes (182): CPT1A, SLC25A5, KCTD1, PMFBP1, LYPLAL1, ROBO2, ERMP1, C12orf71, BTG1, IARS1, OAS3, MIGA2, DTWD2, TRIQK, KCNIP1, IBTK, FMO3, TUBGCP2, SHOC2, ZEB2, KCNK9, CDIN1, PRKD1, SAMD5, IGFBP7, AFF3, PNLIPRP1, RPL30, SLC27A3, RAD51B, TF, GDF6, CTNNA3, NR2F2, TPM1, EIF5, SAXO1, UQCRB, ETV1, CDYL2, CDK5RAP2, TENM3, GADD45G, LBHD2, CNTN1, TMEM132C, POU3F3, ZNF280D, RSPO2, RAD21L1, GRIA4, PLXNA4, METTL21A, SLC26A8, RPS6KC1, TNNT3, LOC102723475, ANKRD10, OPRK1, PRKCE, GRXCR1, MROH9, CNTNAP2, AGA, ANXA2, MAGEB16, GALC, SPDYE5, SPON1, PID1, OPCML, TMPRSS15, RCOR1, CNTN5, ANKLE2, ETAA1, POT1, SOX11, ADAMTS5, DAPK1, MTERF1, TM2D1, DEFB4A, VGLL4, HDAC4, MAP3K4, GAB2, PYDC2, RRP1B, SLC10A2, HEPHL1, ESYT2, SNTG2, MDGA2, CDH7, CETN1, SLC9A3, RORB, SFSWAP, ANKRD7, MYO5C, ZSCAN18, NRG3, SLC26A5, MPPED2, NEBL, NUF2, SLC12A1, RIMS2, TMPPE, GNAI1, GFRA1, TPK1, TAF15, USP24, FBLL1, FAT4, TMEM170B, RGS6, SRSF6, TMLHE, NDUFA10, NR3C1, ADTRP, QKI, CDH10, CENPE, XPNPEP1, CCDC171, DIPK2A, LSS, NEDD4, PRDM9, VEGFA, KCNV1, SYNE2, SMPDL3B, ZIC5, NRXN3, FAM216B, GAS6, PCSK6, XAGE1B, TAS2R16, CCDC85A, ZNF777, TMX3, BIVM, AKR1A1, FAM135B, SRPK2, RCSD1, SOCS6, PCDH7, SLC38A4, IMMP2L, TFEC, GJA1, TYRP1, SHCBP1, KCNJ3, DTNA, TAF4B, CHIC1, PDCL3, FLRT2, TAMM41, GOLGA6L6, MRPL39, REEP3, H2BC13, FOLH1, KCNT2, LRP1B, SHQ1, FOXB2, GPC5, PTPRD, IQCH, LRFN5, KRABD3, RUNX1

Column: Table_1.xlsx-RH_Ix_seq_cliques-y_geneSymbol
Caption: network, with a mean degree of 21.0 ± 1.4 (Figures 3A,B, Supplementary Figure 5, **Supplementary Table 1**)  Click here for additional data file
Genes (186): ZNF777, ANP32E, KCNN3, OPCML, SLC10A2, TYRP1, FAT4, TAF15, MATN1, CYP4A11, PRDM9, USP24, ANXA2, RPL30, C12orf71, SHOC2, PCDH7, OXSM, FMO3, ANKRD7, KCNV1, SLC26A5, SLC9A3, PLXNA4, MIGA2, AGA, ADAMTS16, TUBGCP2, IARS1, SFSWAP, AKR1A1, GOLGA6L6, RORB, ETV1, LBHD2, NDUFA10, TRIQK, RGS6, SRPK2, SHQ1, PRKD1, RSPO2, HDAC4, ETAA1, CDH10, BTN3A1, ZIC5, LYPLAL1, NR3C1, ZEB2, DENND6B, SOCS6, HEPHL1, LRFN5, NTRK2, XPNPEP1, ADTRP, NUF2, MRPS9, TMPPE, GNAI1, ERMP1, PTPRD, CASP4, SNTG2, CTNNA3, CPT1A, TAMM41, MDGA2, ZNF644, GPC5, NRG3, H3-7, H2BC13, KCTD1, TAS2R16, IMMP2L, NEBL, ESYT2, SMKR1, EIF5, ANKRD10, HNRNPCL2, KRABD3, CNTNAP2, TFAP2D, BIVM, PSAP, LCA5, SRGAP2C, CDK5RAP2, CENPE, PMFBP1, LRP6, PRKCE, RPS6KC1, GRXCR1, GDF6, GAS6, CETN1, PNLIPRP1, NRXN3, SMPDL3B, CDYL2, DIPK2A, RAD51B, MROH9, METTL21A, UQCRHL, AFF3, SYNE2, SOX11, SPIDR, GAB2, POT1, FLRT2, SAXO1, HMGN3, TMEM170B, TNNT3, GJA1, CNTN5, MYO5C, SLC26A8, KCNIP1, MTERF1, RCOR1, FOXB2, TFEC, SPDYE5, FBLL1, OPRK1, SLC38A4, TPK1, FAM135B, CNTN1, TENM2, RIMS2, SNX7, BTG1, TENM3, KCNJ3, KCNK9, SLC27A3, SLC12A1, MMP3, LRRC8D, UQCRB, SAMD5, TAFA1, TMEM132C, LRRTM1, PCSK6, TMX3, TM2D1, MAGEB16, FBLN5, POU5F2, MPPED2, RCSD1, VGLL4, DEFB4A, OR2T2, PYDC2, ANKLE2, PDCL3, GADD45G, KCNT2, ROBO2, LSS, SPON1, DACH1, CCDC171, PID1, TPM1, CLOCK, RAD21L1, REEP3, CCDC85A, SPOCD1, POU3F3, QKI, TAF4B, DTWD2, TSLIG3A, LRP1B
